Gene lists read by software from the paper's tables and supplementary files (Rummagene). Names were converted to human gene symbols, whatever the organism studied; row order is not kept.

Genes (7): CRP, HGF, HR, IL6, SPP1, TIMP1, VEGFA
Column: v1.xml-Table_3-Biomarker

Paper: PMC6938577
